Paper: PMC11609342
Gene lists read by software from the paper's tables and supplementary files (Rummagene). Names were converted to human gene symbols, whatever the organism studied; row order is not kept.

Column: JGRG-129-0-s001.docx-0-Identification_code
Genes (16): CA1, CA6, C9, C3, C5, C2, C6, CA7, C7, CA4, CA3, CA2, C4A, CA5A, SLC10A4, C12orf57
